Source: Rummagene, which extracts columns of genes from supplementary tables. Genes are given as human symbols even where the study used another organism, and not in the table's order.

Genes (10): RDH10 SLC2A1 RDH5 RDH11 GAPDH GJA1 PYGL PYGM ACTB PYGB
Column: mmc4.xlsx-RT-PCRprimers-Gene_name

Genes (5): SERPIND1 EIF3M PYGL LMOD1 PRKACA
Column: mmc5.xlsx-Off_target_sites-Gene_name

Paper: PMC11342771
